Source: Rummagene, which extracts columns of genes from supplementary tables. Genes are given as human symbols even where the study used another organism, and not in the table's order.

Genes (5): UFL1, IFNB1, IFIT1, IFNL1, RPL30
Column: jvi.00654-25.nxml-TABLE_1-Target

Paper: PMC12282175
